Paper: PMC11421219 (part 3 of 3)
Source: Rummagene, which extracts columns of genes from supplementary tables. Genes are given as human symbols even where the study used another organism, and not in the table's order.

Column: crc-24-0145_supplementary_table_11_suppst11.xlsx-Supplementary_Table_11-Supplementary_Table_11_MEC-1_DEG_results
Genes (1564): EDEM2 BCL6 STRADB RAB20 SLC15A3 ZNF891 C2orf81 FBXO2 UNC13D ERVH48-1 ABCA1 KLF5 NUDT18 CACFD1 ASPHD1 RRM2 FGD3 KCNN4 ADAMTS7 CENPX EEIG2 SEMA3B CCDC107 NARF ACY3 KCNA2 CISH HAS3 ACTR3C LRTM3 SATB1 PPP1R3G SERPINB8 CD52 CCDC187 GREB1L CCR1 RLIM DYTN ELOVL6 USB1 LRRC4 SMIM10L2A MET MUC1 ADGRL3 GTF2IRD1 EHMT1 CAPN12 HDAC7 PDCD1 GATA4 SLC22A31 PLCD1 CYP1B1 MYBPC2 EML5 CCNB3 CD79B GIMAP1 AJM1 CA9 BAZ2B TRANK1 HSPG2 NEXMIF IMMP2L UPB1 ZDHHC1 DOK4 TYROBP NELL2 MEI1 PEAK3 CDK5R1 ZNF398 ZNF425 HK1 KISS1R NDRG4 MICAL2 LENG9 RTN4R GABBR1 CSRNP3 TRIO H1-0 SLC35F3 RASA4 CCDC40 PINK1 SFRP2 APBB2 FLACC1 SYTL1 ATAD1 SCRT1 STXBP5L ZBTB8A GPR25 HLA-A MYADML2 CLSPN SRCIN1 LGR4 ZBTB20 ZG16B NCALD IGSF21 SLC14A1 PARP9 TMEM145 UBA7 ADA CA8 NKD2 SCN3A CDH15 TNFRSF4 PIK3R3 OR5K1 CD5 SH3RF3 PFKFB4 NTRK2 DYNC2H1 ZNF483 GLUL CRIP1 UQCR11 SIDT2 GNG13 AFF3 FGF17 IER5L NSUN7 MXD1 ORC5 ST6GALNAC4 CAND2 FAM90A1 SYNPO BTN3A3 SHISA9 DPYSL3 S1PR1 HK2 RMDN2 BMP3 BGLAP RAB19 TNNC1 TTLL1 GSTT2B SEPSECS CYTIP NDUFB3 WDR54 FCGRT GPATCH11 MOXD1 CELSR2 SH3TC1 GDF15 CES4A CIMAP1B MFSD6L VAV3 IFNLR1 MAMDC2 DLGAP3 KCNQ2 COL6A1 ITGB8 DNAAF9 H6PD TSPAN6 MAN1A1 ACBD7 SULF2 ACTR1B GTSF1L GPRIN1 TEDC1 ELFN1 STRIP2 GALNT2 CHST6 ABCG2 FHIT HHEX ENC1 TSPO BIRC7 ITGB2 TCHH KLK1 TSPAN15 H1-2 NAPRT ANKRD65 KYNU HAAO MCAM CD300A ABCF2 NRTN UPRT STYK1 UHRF1 TANC2 ADGRG5 JUP ANKRD37 ATP6V1F MAN1C1 FBRSL1 USP18 ULBP1 IGIP SAT1 KLRC3 GNG2 WNT10A CTTN DUSP1 PALM CKLF CYP11A1 BTBD2 NR4A3 NME1 ZBTB47 ENOX1 MST1 HES1 RNF152 FCRL5 ABCA10 PPEF1 CDK2AP1 CCDC102A SLC23A1 BTBD6 NEUROD1 KLHL24 SPRY2 MRC2 LILRA2 SULT2B1 FAM13A SUV39H2 GPSM3 SIGLEC14 ALDH2 ADGRG6 RENBP C1QTNF9B CETP PSMD2 CIB2 C5AR1 IRS1 ATP13A4 NLRP7 FNDC10 NRG4 CCL4L2 POU5F1B AKR1B1 KCP ST8SIA6 BHLHE41 C2CD2 MIA2 SYTL3 NEK11 TONSL AMN1 ENPP2 ANKRD29 PAH RAB33A PDGFD HEY2 BASP1 LRGUK ATP5MF TLN2 HLX LRWD1 PLPP3 PCDHGB7 OR2B6 SLC44A2 ZNF491 APBB3 USP6NL LMF1 YPEL5 UAP1L1 CCDC85A MAP1A FAM81A OLFML2A TEKT5 SNX33 H2AC6 IFITM1 TTC21A REM2 TRIM9 AIM2 EFNA3 ELAPOR1 RINT1 CCDC150 CTSZ DUSP8 POPDC1 CNPY4 FCER2 ZNF26 TUBA4B TRABD2A MYCBPAP AMER2 ABCG1 PNPLA7 INAVA MATK CCDC62 EBF4 PTHLH OPRL1 SH2D3C CCNE2 ALDOB JCHAIN FAM20A PPM1E MYRFL GPR35 KLF3 MAPK8 NOXA1 ID1 PXN GPSM1 B4GALNT1 MCIDAS CLCN2 PLA2G4C TDRD12 TCEA2 DYNC2I2 FOXO6 SLC16A10 ITGA1 GRIN2D NLRC3 TUBA4A BACE2 EGR2 SOAT2 SLC27A2 PLCH2 DSCAML1 TGFBR3 SPR DOCK9 GLI1 MAP3K1 TBC1D16 ARHGEF5 SLC29A4 ST3GAL4 PTK6 ARMCX4 CDK14 PSTPIP1 SCARF2 CDC123 FZD2 PRSS12 TSNARE1 DMRTA2 CLIC6 RASAL1 RIMKLA TLE6 GALNT1 RBM17 ADA2 ELF3 ZNF449 TUBA1A RP2 SOX4 IFNGR1 OTUD1 CSF2RB ERCC6L HSD11B2 SLFNL1 PERM1 EGLN1 HBEGF CGREF1 TUFT1 GRK5 HSPB1 SLC35G2 CORO2A FCRL3 SSTR3 OTULINL ORAI3 C1QTNF6 PCGF2 CDK6 CEMIP2 BNIPL KIAA0319 NTNG1 F13A1 CPO H2BC11 SLCO4C1 CCDC9B CASTOR2 PCBP3 GRIN1 FAM174B ST3GAL5 GNAO1 TBC1D10C CRYL1 EPHB6 THSD7A PRSS16 ITPKA NT5M HLA-DOB ZNF300 ALDOC UBAC2 TUBB3 GRTP1 EGR4 CFD MAP4K1 F2R BTNL8 QRFP CPM CYB5A SERPINH1 ST14 N4BP2L1 ENKUR ABCB1 FCGR2A TYRO3 SERPINE2 GCNT1 SMOX C12orf42 HESX1 LILRB4 PLEKHA1 MMRN1 GIMAP6 PHLDA2 GPR161 GPR55 RAB31 FAM229B ADPRHL1 IGFBP4 HSPA8 SLC25A10 PDE7B FES CTXN1 UROD EMILIN2 IFITM3 IFIT2 PLCD4 PTPN14 COPS9 IQSEC1 GALNT11 ZSCAN18 CLEC17A CIAPIN1 HCK DOK7 PIM1 MDGA1 KHDRBS3 CD9 ARL4C TMEM204 ST6GALNAC3 GOLGA8A B3GALT4 COL5A1 TNFRSF9 SPDYE2 PLAAT4 FLT4 LNX1 DNAH3 CFAP96 RNF43 GIMAP2 TNFRSF1A ZNF711 CHAC2 HDAC9 NMRK1 ERN1 OVOL1 IFT140 TTC7B ARRDC4 ELL2 NUP93 STAP2 IL12B IL4I1 TRIM55 CCL28 GLB1L2 H2AC16 ANK3 CALHM3 SPSB1 RCAN3 SEC14L2 BNIP3L GRAMD1B ALOX5AP TRERF1 KIRREL2 EEIG1 LILRB1 MFGE8 PDE6G KLRD1 KLF15 RAB3B RALGDS PYROXD2 PAM PIGW CFAP251 IRS2 CASP10 ETFBKMT LDB2 SPOPL IGFALS AKAP7 SGCA KCNH1 RUBCNL OR5K4 CAV1 ACKR2 IDH2 TP53INP1 EYA1 DNAJA1 AKIP1 ENTPD2 EDARADD GREB1 CCL5 CR2 AVPR2 IL2RA CBS INPP4A DTX1 TREML4 RNASET2 SLC4A2 FSIP2 KDM3A KCNA3 DNAJB6 PPP1R3E DMRT1 LAIR2 SRMS CNGA4 ADCY4 TMEM63C RNF187 MACROD2 TMEM178B STARD13 NEK10 DDAH1 SOX15 CGN ATRNL1 SARDH PDE3B RADX JAG2 CCL2 ANKLE1 KLRC2 NTN1 SCIN EMP3 DENND2C TRIB3 TNFRSF17 KIF26B OASL USHBP1 DUSP2 TMPRSS3 LGALS3 CEP170B CMTM1 CARD14 LONRF2 MMP15 FRMD6 ADAM23 PRSS1 CAMKV CFAP57 NEUROG2 BHLHE23 SUSD3 RBM38 MT1F DGKG ABCA9 JSRP1 HTR7 CDC42EP4 ECHDC3 VWCE N4BP3 RTL3 SERPIND1 TESC TRPM2 TIGIT CCDC87 CD101 DSE TIMP1 IQGAP2 MXRA7 KCNJ16 EIF4A3 WHRN SNX22 PLA2G2D BRSK1 PAPPA PRKAR2B SH3KBP1 GDF9 CD86 TMEM45A HOXC9 SMIM1 MAP3K6 CCNG2 FKBP10 ACTN1 CYP19A1 BOK PPIC ZNF84 PIMREG RAB38 PMEL ADAMTS14 NRN1 CSRNP1 PEX11A RIMS3 TFR2 PSMC3IP SPTB SPATA20 SYT5 TANGO6 SLC2A13 SKAP1 HACD1 CABP1 ANKRD24 OR2V1 ARPC2 NLRP6 PTPRJ SLIT1 PGF IL12A OR7D2 SERPINA1 CDH17 NR1D1 PLIN2 SAMD15 GNG4 GPC2 TMA7 BHLHE22 ARHGEF17 TSPAN33 OPLAH VSIG2 ARHGEF3 ABLIM1 GRIN2A TIPE3 MZB1 MMP9 LGALS8 PERP RNF144A TUBA8 SOWAHA BTN3A1 SCML2 VNN2 DHX58 ANKZF1 ADAMTS13 RNF150 ATP5MF-PTCD1 APBB1 CPAMD8 SOBP OAS1 GPRC5C DTHD1 FCRL4 ACVR1B NPY ADGRG1 ABCB8 TGFB3 ZFP92 POFUT4 SAXO4 TMEM273 STAP1 CHAF1B GIMAP5 PABPN1L STAT4 CLYBL SMO PWWP2B FSCN2 PRCD DNAJB7 CFAP119 DUSP4 H2BC5 INF2 TREM1 MPEG1 PCDHGA11 SOD1 RHOB FOSL2 ITGA5 CALCOCO1 H4C9 ZNF140 FLT3 GDPD5 GAB3 COL18A1 TMEM217 GPR65 PYGL ITGA3 ZNF347 SELPLG SYNGAP1 SLC25A36 CSGALNACT2 GAL3ST2 GNG11 VPS37B FABP6 PPP2R5B SH2D4B RARRES2 LHPP PLB1 GRHL1 LYRM9 PECAM1 NCR2 FGF2 ITGA4 NAV1 GADD45A AHNAK2 SGMS1 TMEM191B LY9 HSPA13 H2BC9 MYEOV INSIG2 DDR2 KCNMB4 LINGO3 CRTAM SPTBN2 CFAP210 PRSS2 MEX3B POLR2J2 AP3S1 CHRD POLR3H ACRV1 SLA2 SLC30A4 CD200 DNAH11 DLL3 FDXR ZCCHC24 MYT1 AHNAK ALDH1L2 NIM1K ZNF853 KIF7 EPB41L4A COL5A3 RUFY4 UTP4 OXER1 ZCCHC14 RYR3 YPEL3 HSPA2 CACNA1E FBP2 CCDC138 GJB2 DZIP1 FERMT2 LTBP4 GAREM2 PGGHG MAFF RNF227 VWA1 MAG PROSER2 CHSY1 PAK6 TAL2 ADSS1 TNFRSF10C KLHDC7B MAB21L1 LPAR5 EIF4E3 UTP20 TNIK HPCAL4 ANKRD50 ABCA5 TACR1 INPP5A TRPC3 COL9A3 PAN2 PPP1R15A RTP3 ZNF620 SPDYE1 CXCL16 NQO1 COPZ2 SPNS3 CDH1 HAL MGST1 TMEM229B CABP4 SPAG4 VIM SLC16A9 OGFRL1 PLEKHA4 SHISA8 NLRC5 ACHE H2BC12 SCARB2 HHAT FAT4 PAG1 TMPRSS13 WNT11 KIF13B EEF1A2 FLRT3 PHGDH FRMD5 CERKL PAXIP1 NCF4 TNFSF12 ABCB7 HSPA6 CCDC136 LRP1 MEST P4HA1 TRAPPC2L RGL3 PCDHGA5 EFR3B SPIRE2 EEPD1 ABCA12 PCDHGB5 PRNP PADI2 GPR157 ERICH3 TSC22D1 SAMD9L TOX AAK1 SLC37A2 CAV2 RGS12 GALC BICDL1 CRIP2 GPT HECW1 LRRC49 ZNF362 PIK3R6 POF1B OTOGL AMY2B SLC6A4 TIE1 EPCAM SMAD3 SLC48A1 ZNF605 SYT11 GLT1D1 LIPG ABTB1 OAS2 KANTR CDC25A HID1 CDKN2B PLXND1 KDM5B TSPAN14 CD1A ARSD CIROZ ESR2 MC1R DNAH17 WNT10B ROGDI FGD6 TCAF1 NPDC1 GDF7 FSCN1 ITIH5 ASS1 MCC SYT17 LRP4 POLR2L TNFRSF13C CAPG ADGRB1 ZNF358 DDIT4 TMEM258 MICAL1 RGS17 PRKCA ANGPTL6 MACC1 TRIQK PGLYRP1 CCN5 C9orf43 IKZF1 NME8 SDC4 PATE2 GPR174 SOX18 NDUFB6 ARHGEF4 SLC13A3 LMNTD2 MORN2 PDK1 STC2 PDZRN3 RUNX2 FAM222A ANXA2R GCHFR NDRG3 HES7 TENT5C PEX5L DCT ST3GAL1 PUS7 C11orf21 MIER2 MEX3A ZNF717 H1-5 TESPA1 FBXO32 ULK2 HOXB6 GABARAPL1 TGFBR2 TCF7L1 SPTSSB HSPH1 CARD10 SPATA33 PTMS SLCO4A1 OSBPL6 FOXP2 SEMA6A C3orf18 SETMAR TMEM255A SIGLEC6 ATP1B1 TMEM184A DHRS2 HLCS C20orf204 LHX2 JAZF1 PHF11 GPRIN3 ZC3HC1 RGS9BP CXCR3 EVA1B TBC1D9 CCDC7 RIN1 VEGFA HPCAL1 ACSS2 PLA2G6 CHIT1 C5 ADAMTSL5 CCT6B PLXNB1 NFIX KCNA1 CCNE1 ITM2B MEOX1 POP1 STING1 RPP40 TNN IPCEF1 WDR64 SCN4A DDAH2 FGR DLG4 TBC1D8B PLPP5 TCP11L2 CD48 RDM1 GOLGA3 ZNF786 TGM5 GAB2 NHLRC4 ABCC3 DNAAF1 TMEM154 RAB3A GINS3 WDR97 SRRM5 CXCL10 COX8C CD72 SHISA3 GNG7 GINS4 MMUT GPR153 CREBRF CXCL13 ALPK2 FAM43A PRDM1 CDHR2 EVI2A KMO HSPA14 TAF3 SLC30A3 MYO1F HPSE CD109 BMERB1 MYORG KHDC1 HPGD LMTK1 TMEFF2 PCDHGA12 TREML2 OAF RGMA E2F7 BIN1 MAP1B RILP CXCL9 RAVER2 QRICH2 NIPAL1 ROBO1 ABCA3 THBS3 BPGM DCAF4L1 PPP2R5A PLEKHH2 MSLN ERVW-1 DBP TRIM46 LMTK3 P2RX7 SGK1 NPM2 ACSBG1 FNDC11 AEBP1 CCNJL PPM1H ARRB1 SNX30 YPEL1 RAB17 CLMB GSDME PMEPA1 RIC3 PIF1 SLCO5A1 UBE2E3 CFAP157 HS6ST1 MACROD1 LAG3 GPR18 WNT7B GPER1 LEF1 DBNDD1 ABRACL IFITM2 INA CELSR1 KCNQ1 HEATR3 ALOX5 F5 OTUD7A PDE1B SATB2 RHEX MYLIP POLR2J RAB37 BAHCC1 BCL2 SORL1 RHOD C3orf80 LBH LYL1 AICDA GNPTAB SIPA1 TEX9 ENPP5 SLFN13 CBLN2 SPATC1 HSD17B14 CHODL COL26A1 JAG1 ATP5PF GNRH1 KLRC4 GRID2IP KIF12 FAM89B SOCS2 ARHGAP9 CMPK2 CCL4 BTN3A2 FLOT2 SLC25A29 TAGLN SGSH CCL3L1 FUT8 GPR141 ATP4A NACC2 CTNND2 DGKI RASGRF1 ZFP36 LILRB3 IRAK2 MOGAT2 MAGI2 PLEKHN1 MISP3 ISG20 ATAD3C NID2 INSR RUNDC3B NAE1 TLR7 ZSWIM6 PCDHGA9 PLAUR PALD1 HOMER3 CCL22 OR5K3 MOCOS DCC SLC26A11 LMO4 ZNF160 TMEM187 EFEMP2 PIM3 SDK2 RALGPS2 FCRL6 LOXL4 CHL1 PRKAG2 LMO7 FCGR2C KDM4B R3HDM2 BCL7A MAGEA3 AK4 MFSD2A DOK3 SMCO2 GGT7 PHLPP2 SH3PXD2B PITPNM2 RGS1 MS4A6E SPMIP1 SLC2A1 KLF2 SRGAP3 PCDHGB6 ILDR1 SORBS1 BSND ILDR2 EHD3 DMGDH ULBP2 LSMEM2 GLRA3 RBFOX2 AK1 SEC24D IL1RAP XKR3 GARIN1A EGR1 EXO1 EMID1 ABCD2 IER3 SLC67A1 CACNB3 MAPK8IP2 ZBTB25 FBP1 PRR5L ZNF257 HSP90AA1 MCM4 ADRA1B EPHA3 NR4A2 PTPRN HAVCR2 HES6 NUTF2 BAIAP2 PTAFR CSRP2 TRIM7 TXK ABHD1 BNIP3 IL37 MYL5 MAP3K21 CCL3 AJUBA SPDYE6 LTF GLIS2 MXI1 GPR82 SEMA4B NEO1 PRSS27 PNRC1 NR4A1 LDLRAD2 CYB561A3 TRAPPC6A FSBP MEGF11 ABCB4 CABLES1 NATD1 ATXN1 PLPPR3 AHSA1 MAML3 SHOX2 RTKN VASN IRGM PIK3CG SMCO4 TET1 SPINT1 ZEB2 SLC22A15 HFE OGFOD1 OCSTAMP CACNB4 CA11 AMOT RABIF LDLRAD4 WFIKKN1 AOC1 STARD6 LZTS3 TBC1D1 CAMSAP3 SSTR2 DNAH8 PSTPIP2 TGM2 MYRF SLC2A3 KANK3 F2RL3 TUBB2A TMEM132A CACNA1D KLRC1 ZNF395 HOXB8 CMTM4 CCRL2 LPAR1 FHL1 KIAA1217 ARHGAP44 CMTM7 CD55 DNAJC18 SMIM10 RGS13 ADAMTSL4 CACNA2D4 BTNL9 GNA15 WNT2B HTR2B H1-4 CABYR CRTAP TNIP3 TFEC VGLL4 TRAF5 BTNL2 LRRC26 CAMKK1 CADPS2 PDP1 CUL1 ASAH1 XRCC2 ARMC12 ABCB9 PGM2L1 IGF1R UBASH3B PTGER4 SCAMP5 CD244 SYNGR1 MSRA CDH24 SLC34A1 CDKN1C IGDCC4 RNF144B JMY FRMPD2 SCNN1G TP73 FAM78B XKRX CDKN2D HILPDA PCSK4 ZMAT1 SLC16A3 SUN1 P3H4 PNMA8C MIOX ATP5MC3 ANK2 CTSO REEP2 IL10 PPFIA4 ZNF385A TLL2 PDE1C PLXNA2 RASIP1 CPNE4 MED13L FFAR2 TSNAXIP1 GOLM1 CCL20 NFIL3 CARD9 DENND2B PIK3IP1 TNFRSF11A CD84 NFATC4 MAMDC4 TSC22D3 SLCO2B1 EXPH5 SMIM14 HSBP1L1 FRK PPP2R2C RHOXF1 TMEM52 TMTC2 ST6GALNAC6 GALNT3 LRRC9 CST3 ITGA6 EFNA5 LIN7A TEX15 APLP2 SLC51A LAMA5 PAPLN RNF24 EDEM1 IPMK NOTUM KCNK5 CTSB AEN C15orf62 TCN2 POU5F1 CA2 XAF1 SLIRP MNMIP1 CCPG1 RBM11 PROCR FCGR2B ADGRE2 FGF22 CARMIL1 EIF5 CHFR SLC27A4 ADGRD1 ATM NETO2 ATP8A1 RPP25 ZNF33B TLCD3B
